Paper: PMC6681619
Gene lists read by software from the paper's tables and supplementary files (Rummagene). Names were converted to human gene symbols, whatever the organism studied; row order is not kept.

Column: Table_4.xlsx-Sheet1-Unnamed_1
Caption: we performed qPCR analysis on the selective target genes for the subsequent experiments ( **Supplementary Table S3**)  Click here for additional data file
Genes (10): CDKN1A, CENPX, CHRM2, CRY1, DHRS4, GLUL, HLA-B, HMOX1, NR1D2, UNC119

Column: Table_5.xlsx-ALL-Gene_Set_Seed; Table_5.xlsx-Sheet1-Unnamed_2
Caption: et al., 2010 and found several pathways that were altered after Cenpx knockdown ( **Supplementary Table S4**)  Click here for additional data file
Genes (81): ADCYAP1, ADIPOQ, AKT1, AKT2, APP, AR, BDNF, BMAL1, CEBPA, CEBPB, CEBPD, CREB1, CRTC1, EGF, EGR1, EIF2S1, EIF4EBP2, EP300, EPO, ESR1, FGF21, FOXC2, FOXO1, FOXO3, GCG, GCK, GH1, GHR, GHRH, GLP1R, GNAS, GSK3B, HDAC1, HGF, IARS1, IGF1, IGF1R, IGF2, IL1B, IL6, INS, INSR, IRS1, IRS2, JUN, LEP, LEPR, MAP2K1, MAP2K6, MAPK1, MAPK14, MLXIPL, MMP14, MSTN, MTOR, MYC, NCOA1, NCOA3, NR0B2, NR3C1, PPARA, PPARD, PPARG, PPARGC1A, PRL, PRRT2, PTEN, PTH, PTK2, RETN, RPS6KB1, RXRA, SIRT1, SOCS3, SP1, SRC, SREBF1, STAT3, TGFB1, TNF, TP53
